Paper: PMC11334937
Gene lists read by software from the paper's tables and supplementary files (Rummagene). Names were converted to human gene symbols, whatever the organism studied; row order is not kept.

Column: mjae005.nxml-Table_1-Antiviral_factors
Genes (7): KHNYN, N4BP1, NOP2, PPP1R15A, SHFL, TRIM33, UHRF1
